Paper: PMC4305319
Gene lists read by software from the paper's tables and supplementary files (Rummagene). Names were converted to human gene symbols, whatever the organism studied; row order is not kept.

Column: pone.0116941.s001.xlsx-Sheet1-Ensembl_Gene_ID
Caption: **S1 Table**  List of differentially expressed genes in TNFα-treated HRMEC compared to control.(XLSX)  Click here for additional data file
Genes (679): A4GALT, ABCF1, ABCG1, ABHD1, ABR, ABTB3, ACHE, ACKR1, ACKR3, ADAMTS10, ADAMTS4, ADCY4, ADGRG1, ADORA2B, ADPRS, AGRN, ALDH1A1, ALOXE3, ALS2CL, ANKRD44, ANKRD55, ANO9, ANTXR1, APBA1, APBA3, APLF, APOBEC3G, APOL1, APOL2, APOL3, ARHGAP18, ARHGAP20, ARHGEF16, ARHGEF40, ARID5A, ARL2BP, ARL6IP5, ARRB1, ARRDC2, ART4, ATF3, ATG16L2, ATP2C2, B2M, B4GALT1, BAMBI, BBC3, BCAT1, BCL2A1, BCL3, BCL6B, BDH1, BDNF, BHLHE40, BIN1, BIRC2, BIRC3, BMP2, BOK, BRINP3, BTN2A2, BTN3A1, BTN3A2, BTN3A3, C11orf68, C16orf46, C1orf226, C2CD4A, C2CD4B, C2orf76, C5orf15, C6orf141, C6orf58, C6orf62, CAB39, CABYR, CALHM2, CAMKK2, CARD10, CARD16, CASP1, CASP7, CAV1, CBLN2, CBLN3, CBR3, CCDC102A, CCDC28B, CCIN, CCL2, CCL20, CCL7, CCN1, CCR10, CD34, CD40, CD47, CD58, CD69, CD70, CD74, CD83, CDC14A, CDC42EP2, CDH6, CDKN2B, CDV3, CEBPD, CEP126, CFB, CGAS, CHMP4B, CHRNB1, CHST3, CISD1, CITED4, CLDN1, CLDN11, CLDN5, CLEC1A, CLEC2D, CMTM8, CNKSR3, CNOT12, CNTNAP2, COLEC12, COLGALT1, COTL1, CREB3, CSF1, CSF2, CSF2RB, CSRP2, CTHRC1, CTSK, CTSS, CX3CL1, CXADR, CXCL1, CXCL10, CXCL11, CXCL12, CXCL2, CXCL3, CXCL5, CXCL6, CXCL8, CYB5R2, CYLD, CYP26B1, CYTH4, DAPK2, DAPK3, DDIT4, DDX60, DENND11, DENND3, DHX58, DMD, DNAH8, DNAJA1, DNAJB4, DPF3, DRAM1, DSEL, DTX3L, DUSP4, DUSP8, EBI3, ECE1, EFHD2, EFNA1, EFNA5, EFNB1, EFNB2, EGFL7, EHD1, EHD4, ELMOD1, EMCN, EMP1, EMP3, ENTREP1, EPS8L1, EPSTI1, ESM1, ETNPPL, ETV1, ETV7, EVI2A, EVI2B, EXT1, F11R, F2RL1, F3, FAM110A, FAM110D, FAM167A, FAM174B, FAXDC2, FBRS, FBXO32, FGF5, FLI1, FMNL1, FMNL3, FNBP1, FNDC4, FOSL1, FOXF1, FRMD3, FRY, FST, FSTL3, FSTL4, FTH1, FZD6, G0S2, GBP1, GBP2, GBP3, GBP4, GBP5, GCH1, GCKR, GCNT1, GDF6, GFPT2, GIMAP2, GIPC2, GJA4, GLIS2, GNAI1, GOLPH3L, GPAT3, GPR137, GPR176, GPR68, GPR88, GPRC5B, GPX4, GRAMD1B, GRAMD2B, GRINA, GUCY1A1, GUCY1A2, HAPLN3, HAS2, HDAC9, HDGF, HDX, HELZ2, HES1, HK2, HLA-A, HLA-B, HLA-C, HLA-E, HLA-F, HLX, HOXA4, HOXB9, HOXD1, HRH1, HS3ST1, HS6ST1, ICAM1, ICOSLG, ID3, IDO1, IER3, IER5, IFI35, IFI6, IFIH1, IFIT2, IFIT3, IFIT5, IFNAR1, IFNGR1, IFNGR2, IGFBP1, IL15, IL15RA, IL18BP, IL18R1, IL1A, IL1B, IL32, IL34, IL3RA, IL4I1, IL4R, IL7R, INF2, INKA1, IRAK2, IRF1, IRF2, IRF7, ISG15, ITGB4, JAK3, JAM2, JUNB, JUP, KAZALD1, KCNK1, KCNK2, KCTD11, KCTD12, KIF12, KLF15, KLF2, KLHL3, KRT7, KRT80, KYNU, LACC1, LACTB, LAMB3, LAMC2, LAMP3, LDB2, LGALS9, LGR4, LIMCH1, LIMD2, LMCD1, LMO4, LONRF3, LPCAT4, LRG1, LRIG3, LRRC20, LRRC4B, LRRFIP2, LRRN3, LTB, LYL1, LYN, LYPD6, MAFF, MAP2K3, MAP2K6, MAP3K8, MARCHF3, MCFD2, MDFI, MEAK7, MEDAG, MERTK, MGARP, MGAT4B, MMD, MMP19, MOB3C, MOBP, MPZL2, MPZL3, MRNIP, MS4A6A, MSANTD3, MSC, MSX1, MTMR11, MTMR14, MTMR7, MTSS1, MTURN, MX1, MYLIP, N4BP3, NCF4, NCK1, NECAP2, NEDD9, NEURL3, NFE2L1, NFE2L3, NFIA, NFKB1, NFKB2, NFKBIA, NFKBIB, NFKBIE, NFKBIZ, NIBAN1, NINJ1, NKD2, NKX3-1, NMI, NOCT, NOD2, NOS3, NPAS2, NPTX1, NR2F2, NR4A3, NRP1, NRROS, NTN1, NUAK2, OAS3, OASL, OLR1, OPTN, OR2I1, OSBPL6, OTOGL, PALMD, PANX1, PAPLN, PARP10, PARP8, PARP9, PAX9, PBX1, PCDH7, PCDH9, PDCD1LG2, PDE5A, PDE7B, PDGFB, PDGFRL, PDZD2, PELI2, PHLDA1, PIEZO1, PIK3CD, PIK3R3, PIP4P2, PKDCC, PLA2G4C, PLA2G5, PLAU, PLD1, PLEKHO2, PLK2, PLLP, PLPP1, PLTP, PMAIP1, PML, PNRC1, POSTN, POU2F2, PPFIBP2, PPP1R3C, PRCP, PRDM8, PRICKLE1, PRICKLE3, PRKACB, PRKCD, PROCR, PROX1, PRRG4, PRXL2B, PSEN1, PSEN2, PSMA3, PSMB10, PSMB8, PSMB9, PSME1, PSME2, PSTPIP2, PTAFR, PTCH1, PTGIS, PTHLH, PTPN2, PTPRR, PTX3, RAB12, RAB32, RAI14, RANGAP1, RAPGEF4, RASGRP3, RBM38, RCAN1, RCN3, RCSD1, RELB, RELT, RGCC, RHBDF2, RHOB, RHOG, RIGI, RIN1, RIN2, RIPK2, RIPOR1, RND1, RNF121, RNF144A, RNF145, RNF152, RNF19B, RNF207, RRAD, RSAD2, RSPO3, RTP4, RUNX1T1, S100A3, S1PR1, SAMD14, SAMD4A, SAMD9L, SAT1, SBNO2, SDC4, SDCBP, SELE, SELENOM, SEMA3C, SEMA4B, SERPINB2, SERPINB8, SESN3, SGPL1, SH3TC1, SH3TC2, SHC3, SHE, SHFL, SHH, SLC12A7, SLC15A3, SLC15A4, SLC16A9, SLC1A1, SLC2A13, SLC2A6, SLC30A3, SLC35G2, SLC35H1, SLC37A1, SLC40A1, SLC41A2, SLC43A2, SLC45A3, SLC50A1, SLC8A3, SLCO2B1, SLFN11, SMAD3, SMAD6, SMAD7, SMCO3, SNAPC4, SNN, SNX18, SOX7, SP6, SPAAR, SPHK1, SPNS2, SQOR, SQSTM1, SSBP2, SSTR5, ST3GAL5, ST6GAL1, STAP2, STARD10, STAT5A, STAT6, STEAP2, STX3, SULT1C4, SYNGR2, SYNGR3, SYNPO2, TAF4B, TANK, TAP1, TAPBP, TAPBPL, TBC1D10A, TBC1D22B, TBX1, TCF7, TCIM, TET1, TFE3, TGFBR2, TGIF2, THBD, TICAM1, TIFA, TIPE1, TLR2, TLR3, TMCC2, TMCC3, TMEM120A, TMEM217, TMEM37, TMEM52B, TMEM65, TMOD1, TMT1A, TNFAIP1, TNFAIP2, TNFAIP3, TNFAIP6, TNFAIP8, TNFRSF11B, TNFRSF4, TNFRSF9, TNFSF10, TNFSF15, TNFSF18, TNIP1, TNIP2, TNIP3, TNS2, TP53, TP63, TPBG, TPBGL, TPST1, TRAF1, TRAF2, TRAF3, TRAFD1, TRIB2, TRIM16, TRIM21, TRIM22, TRIM37, TRIM47, TRIM6, TRIP10, TSLP, TSPAN11, TSPAN12, TSPAN8, TTC27, TTC39A, UBD, UBE2L6, UBE2Z, UST, VCAM1, VEGFC, VMP1, VNN1, VPS37C, VXN, WARS1, WBP2, WDR48, WNT5A, WWC1, XAF1, XBP1, YPEL2, YPEL5, ZC3H12A, ZC3H7B, ZCCHC2, ZFAND5, ZFHX2, ZHX2, ZNF140, ZNF267, ZNF395, ZNF521, ZNF697, ZNF703, ZNF71, ZSWIM4, ZYX

Column: pone.0116941.s001.xlsx-Sheet1-Gene_Symbol
Caption: **S1 Table**  List of differentially expressed genes in TNFα-treated HRMEC compared to control.(XLSX)  Click here for additional data file
Genes (683): A4GALT, ABCF1, ABCG1, ABHD1, ABR, ABTB3, ACHE, ACKR1, ACKR3, ADAMTS10, ADAMTS4, ADCY4, ADGRG1, ADORA2B, ADPRS, AGRN, ALDH1A1, ALOXE3, ALS2CL, ANKRD44, ANKRD55, ANO9, ANTXR1, APBA1, APBA3, APLF, APOBEC3G, APOL1, APOL2, APOL3, ARHGAP18, ARHGAP20, ARHGEF16, ARHGEF40, ARID5A, ARL2BP, ARL6IP5, ARRB1, ARRDC2, ART4, ATF3, ATG16L2, ATP2C2, B2M, B4GALT1, BAMBI, BBC3, BCAT1, BCL2A1, BCL3, BCL6B, BDH1, BDNF, BHLHE40, BIN1, BIRC2, BIRC3, BMP2, BOK, BRINP3, BTN2A2, BTN3A1, BTN3A2, BTN3A3, C11orf68, C16orf46, C1orf226, C2CD4A, C2CD4B, C2orf76, C5orf15, C6orf141, C6orf58, C6orf62, CAB39, CABYR, CALHM2, CAMKK2, CARD10, CARD16, CASP1, CASP7, CAV1, CBLN2, CBLN3, CBR3, CCDC102A, CCDC28B, CCIN, CCL2, CCL20, CCL7, CCN1, CCR10, CD34, CD40, CD47, CD58, CD69, CD70, CD74, CD83, CDC14A, CDC42EP2, CDH6, CDKN2B, CDV3, CEBPD, CEP126, CFB, CGAS, CHMP4B, CHRNB1, CHST3, CISD1, CITED4, CLDN1, CLDN11, CLDN5, CLEC1A, CLEC2D, CMTM8, CNKSR3, CNOT12, CNTNAP2, COLEC12, COLGALT1, COTL1, CREB3, CSF1, CSF2, CSF2RB, CSRP2, CTHRC1, CTSK, CTSS, CX3CL1, CXADR, CXCL1, CXCL10, CXCL11, CXCL12, CXCL2, CXCL3, CXCL5, CXCL6, CXCL8, CYB5R2, CYLD, CYP26B1, CYTH4, DACH1, DAPK2, DAPK3, DDIT4, DDX60, DENND11, DENND3, DHX58, DMD, DNAH8, DNAJA1, DNAJB4, DPF3, DRAM1, DSEL, DTX3L, DUSP4, DUSP8, EBI3, ECE1, EFHD2, EFNA1, EFNA5, EFNB1, EFNB2, EGFL7, EHD1, EHD4, ELMOD1, EMCN, EMP1, EMP3, ENTREP1, EPS8L1, EPSTI1, ESM1, ETNPPL, ETV1, ETV7, EVI2A, EVI2B, EXT1, F11R, F2RL1, F3, FAM110A, FAM110D, FAM167A, FAM174B, FAXDC2, FBRS, FBXO32, FGF5, FLI1, FMNL1, FMNL3, FNBP1, FNDC4, FOSL1, FOXF1, FRMD3, FRY, FST, FSTL3, FSTL4, FTH1, FZD6, G0S2, GBP1, GBP2, GBP3, GBP4, GBP5, GCH1, GCKR, GCNT1, GDF6, GFPT2, GIMAP2, GIPC2, GJA4, GLIS2, GNAI1, GOLPH3L, GPR137, GPR176, GPR68, GPR88, GPRC5B, GPX4, GRAMD1B, GRAMD2B, GRINA, GUCY1A1, GUCY1A2, HAPLN3, HAS2, HDAC9, HDGF, HDX, HELZ2, HES1, HFE, HK2, HLA-A, HLA-B, HLA-C, HLA-E, HLA-F, HLX, HOXA4, HOXB9, HOXD1, HRH1, HS3ST1, HS6ST1, ICAM1, ICOSLG, ID3, IDO1, IER3, IER5, IFI35, IFI6, IFIH1, IFIT2, IFIT3, IFIT5, IFNAR1, IFNGR1, IFNGR2, IGFBP1, IKBKE, IL15, IL15RA, IL18BP, IL18R1, IL1A, IL1B, IL32, IL34, IL3RA, IL4I1, IL4R, IL7R, INF2, INKA1, IRAK2, IRF1, IRF2, IRF7, ISG15, ITGB4, JAK3, JAM2, JUNB, JUP, KAZALD1, KCNK1, KCNK2, KCTD11, KCTD12, KIF12, KLF15, KLF2, KLHL3, KRT7, KRT80, KYNU, LACC1, LACTB, LAMB3, LAMC2, LAMP3, LDB2, LGALS9, LGR4, LIMCH1, LIMD2, LMCD1, LMO4, LONRF3, LPCAT4, LRG1, LRIG3, LRRC20, LRRC4B, LRRFIP2, LRRN3, LTB, LYL1, LYN, LYPD6, MAFF, MAP2K3, MAP2K6, MAP3K8, MARCKS, MCFD2, MDFI, MEAK7, MEDAG, MERTK, MGARP, MGAT4B, MMD, MMP19, MOB3C, MOBP, MPZL2, MPZL3, MRNIP, MS4A6A, MSANTD3, MSC, MSX1, MTMR11, MTMR14, MTMR7, MTSS1, MTURN, MX1, MYLIP, N4BP3, NCF4, NCK1, NECAP2, NEDD9, NEURL3, NFE2L1, NFE2L3, NFIA, NFKB1, NFKB2, NFKBIA, NFKBIB, NFKBIE, NFKBIZ, NIBAN1, NINJ1, NKD2, NKX3-1, NMI, NOCT, NOD2, NOS3, NPAS2, NPTX1, NR2F2, NR4A3, NRP1, NRROS, NTN1, NUAK2, OAS3, OASL, OLR1, OPTN, OR2I1, OSBPL6, OTOGL, PALMD, PANX1, PAPLN, PARP10, PARP8, PARP9, PAX9, PBX1, PCDH7, PCDH9, PDCD1LG2, PDE5A, PDE7B, PDGFB, PDGFRL, PDZD2, PELI2, PHLDA1, PIEZO1, PIK3CD, PIK3R3, PIP4P2, PKDCC, PLA2G4C, PLA2G5, PLAU, PLD1, PLEKHO2, PLK2, PLLP, PLPP1, PLTP, PMAIP1, PML, PNRC1, POSTN, POU2F2, PPFIBP2, PPP1R3C, PRCP, PRDM8, PRICKLE1, PRICKLE3, PRKACB, PRKCD, PROCR, PROX1, PRRG4, PRXL2B, PSEN1, PSEN2, PSMA3, PSMB10, PSMB8, PSMB9, PSME1, PSME2, PSTPIP2, PTAFR, PTCH1, PTGIS, PTHLH, PTPN2, PTPRR, PTX3, RAB12, RAB32, RAI14, RANGAP1, RAPGEF4, RASGRP3, RBM38, RCAN1, RCN3, RCSD1, RELB, RELT, RFLNA, RGCC, RHBDF2, RHOB, RHOG, RIGI, RIN1, RIN2, RIPK2, RIPOR1, RND1, RNF121, RNF144A, RNF145, RNF152, RNF19B, RNF207, RRAD, RSAD2, RSPO3, RTP4, RUNX1T1, S100A3, S1PR1, SAMD14, SAMD4A, SAMD9L, SAT1, SBNO2, SDC4, SDCBP, SELE, SELENOM, SEMA3C, SEMA4B, SERPINB2, SERPINB8, SESN3, SGPL1, SH3TC1, SH3TC2, SHC3, SHE, SHFL, SHH, SLC12A7, SLC15A3, SLC15A4, SLC16A9, SLC1A1, SLC2A13, SLC2A6, SLC30A3, SLC35G2, SLC35H1, SLC37A1, SLC40A1, SLC41A2, SLC43A2, SLC45A3, SLC50A1, SLC8A3, SLCO2B1, SLFN11, SMAD3, SMAD6, SMAD7, SMCO3, SNAPC4, SNN, SNX18, SOD2, SOX7, SP6, SPAAR, SPHK1, SPNS2, SQOR, SQSTM1, SSBP2, SSTR5, ST3GAL5, ST6GAL1, STAP2, STARD10, STAT5A, STAT6, STEAP2, STX3, SULT1C4, SYNGR2, SYNGR3, SYNPO2, TAF4B, TANK, TAP1, TAPBP, TAPBPL, TBC1D10A, TBC1D22B, TBX1, TCF7, TCIM, TET1, TFE3, TGFBR2, TGIF2, THBD, TICAM1, TIFA, TIPE1, TLR2, TLR3, TMCC2, TMCC3, TMEM120A, TMEM217, TMEM37, TMEM52B, TMEM65, TMOD1, TMT1A, TNFAIP1, TNFAIP2, TNFAIP3, TNFAIP6, TNFAIP8, TNFRSF11B, TNFRSF4, TNFRSF9, TNFSF10, TNFSF15, TNFSF18, TNIP1, TNIP2, TNIP3, TNS2, TP53, TP63, TPBG, TPBGL, TPST1, TRAF1, TRAF2, TRAF3, TRAFD1, TRIB2, TRIM16, TRIM21, TRIM22, TRIM37, TRIM47, TRIM6, TRIP10, TSLP, TSPAN11, TSPAN12, TSPAN8, TTC27, TTC39A, UBD, UBE2L6, UBE2Z, UST, VCAM1, VEGFC, VMP1, VNN1, VPS37C, VXN, WARS1, WBP2, WDR48, WNT5A, WWC1, XAF1, XBP1, YPEL2, YPEL5, ZC3H12A, ZC3H7B, ZCCHC2, ZFAND5, ZFHX2, ZHX2, ZNF140, ZNF267, ZNF395, ZNF521, ZNF697, ZNF703, ZNF71, ZSWIM4, ZYX
